Paper: PMC11104772
Gene lists read by software from the paper's tables and supplementary files (Rummagene). Names were converted to human gene symbols, whatever the organism studied; row order is not kept.

Column: pbio.3002596.s011.xlsx-P21_DEG_list-Gene_information
Genes (38): ABCA4, AGMO, ARFIP2, ASB10, BUB1B, CFAP46, CSF3R, CTXND1, EFHD1, EMILIN2, FAM163B, GNG4, IGF2BP3, KCNG4, LGR6, LHX5, MTF1, MX2, NFATC2IP, PACS2, PLB1, PLEKHH1, POU6F2, PYGM, RAD23A, RBM3, RFTN1, SH3TC1, SLC4A2, SLC4A5, SPATA31F1, SPATS2L, TEX261, TMEM63A, TPMT, TTYH2, VWA3B, VWA7

Column: pbio.3002596.s011.xlsx-P70_DEG_list-Gene_information
Genes (146): ABHD15, ABI3, AIM2, AMY2B, AMZ1, ANO7, ANPEP, ASNSD1, ATF7, ATP9B, BCL3, BCL6, BRD4, BRD7, C14orf93, CAPG, CAPN11, CAPN12, CARD6, CCDC141, CCDC169, CCDC24, CNKSR3, COL4A3, CPA6, CPM, DDX59, DLGAP5, DTX3L, DYNLT5, DYRK3, ECM1, EFCAB7, EFNA1, EFS, ESPL1, EVI2B, FAM181A, FAM220A, FAM221A, FCGBP, FGD5, FGF3, FIBIN, FREM2, GADD45A, GANAB, GARIN2, GHRL, GIPR, GLIS2, GNB3, GPR45, HAS3, HCN3, HIF3A, HLA-DOB, HMGB2, HRC, HSPBAP1, IER5, IFI16, IL12A, IL1R1, IRF2, JAKMIP2, KDR, KIF20B, KMO, KRT77, LAP3, LCN2, LIF, LIFR, LSG1, MAP3K7CL, MAPK4, MDFIC, METTL17, METTL8, MICALL2, MS4A6E, MT-ND3, MUC2, MXD1, MYL1, MYLK3, NARF, NAT10, NSL1, P2RY13, PDK4, PDLIM1, PHACTR4, PIWIL2, POMC, POU4F1, PPP1R21, PROK2, PRTN3, PSMB9, PXDC1, PXMP4, QTRT1, RAB13, RARS2, RBPMS2, RELB, RHO, RHOH, RPS15A, SARDH, SCUBE2, SCUBE3, SEMA4C, SEMA5B, SLC13A1, SLC19A2, SLC39A4, SLC6A12, SLC6A19, SOX7, SP5, SPO11, SSC5D, STAB2, TMA16, TMEM132C, TMEM267, TMEM39A, TNNI3K, TOB2, TOR3A, TRIM59, TTF1, TTI2, USHBP1, USP2, WDR86, XRCC6, ZBTB16, ZCCHC9, ZHX3, ZMYND15, ZMYND8, ZNF410
